Paper: PMC8941732
Gene lists read by software from the paper's tables and supplementary files (Rummagene). Names were converted to human gene symbols, whatever the organism studied; row order is not kept.

Column: 12864_2022_8461_MOESM1_ESM.docx-1-Supplementary_Table_2_Sex-specific_gene_expression_data_from_GTEx_1
Caption: We conducted GWAS for osmotic hemolysis stratified by sex. The Chicago plot (Fig. **1**)  Additional file 1: Figure S1. The QQ plots from (A) male-specific GWAS for osmotic hemolysis and (B) female-specific GWAS for osmotic hemolysis in RBC-Omics. Figure S2. The Manhattan (A) and QQ (B) plots from effect size comparison betweenmale- and female-specific GWAS for osmotic hemolysis in RBC-Omics. Figure S3. The Manhattan (A) and QQ (B) plots for the joint analysis of SNP main and interactions for osmotic hemolysis inRBC-Omics, through a Wald’s statistic following a 2-degree freedom -distribution. Figure S4. The Manhattan and QQ plots for the joint analysis of SNP main and interactions for osmotic hemolysis inRBC-Omics, through a Wald’s statistic following a 2-degree freedom -distribution,in (A,B) non-Hispanic White individualsand (C,D) African Americans, separately. Table1. Top SNPs incomparing the effect sizes between sex-stratified GWAS for osmotic hemolysis. Table2. Sex-specific geneexpression data from GTEx[1]
Genes (5): KCNA6, PAX8, SCFD1, SLC4A1, SPTA1
